Gene lists read by software from the paper's tables and supplementary files (Rummagene). Names were converted to human gene symbols, whatever the organism studied; row order is not kept.

Genes (9): ZDHHC18, DPP4, POLE, TOP2B, MIGA2, CNTNAP4, SNRNP40, FGFBP2, DENND4B
Column: 41598_2022_Article_17748.nxml--Primer
Caption: Next, pathogenicity prediction scores were analyzed for the selected variants (Table **4**)  Overview about pathogenicity prediction scores and the allele frequencies (AF)SIFTSERPINB2MIGA2T0P2BZDHHCCNTNAP4DENND4BDPP4FGFBP2POLESNRNP40

Genes (8): CNTNAP4, DENND4B, DPP4, MIGA2, FGFBP2, SERPINB2, SNRNP40, POLE
Column: 41598_2022_Article_17748.nxml--Gene_name

Paper: PMC9360052
